Paper: PMC4879323
Gene lists read by software from the paper's tables and supplementary files (Rummagene). Names were converted to human gene symbols, whatever the organism studied; row order is not kept.

Column: fmicb-07-00786.nxml--Target
Caption: Table **1**  qRT-PCR primersGAPDHISG12-1ZC3HAV1TLR3TLR7TLR4MDA5
Genes (6): GAPDH IFIH1 TLR3 TLR4 TLR7 ZC3HAV1
